Paper: PMC8712696
Source: Rummagene, which extracts columns of genes from supplementary tables. Genes are given as human symbols even where the study used another organism, and not in the table's order.

Column: DataSheet3.xlsx-Table_S2-Table_S2_The_gene_sets_for_marking_28_immune_cell_types
Caption: Click here for additional data file
Genes (767): USP9Y, BBS12, CSTA, NUF2, TNFRSF6B, MRC1, MARCO, FPR2, FURIN, B3GAT1, EVI5, GNG7, HAVCR1, DHFR, LTC4S, AIF1, SIGLEC8, IL3RA, ST8SIA4, KIR3DL2, RTKN2, C5orf15, CD55, ADGRE3, NDUFB9, FUT5, BMI1, MGAM, CD209, NIBAN3, KANK2, EIF1, HLA-DPB1, LILRB5, ULBP1, CD53, CAPG, TLR9, CALD1, CTPS1, PELO, PTGS2, EXO1, BCL2, GPR27, ASB2, PDE6C, ALDH1A2, SLC25A37, RPS24, PTGDR2, GASK1B, FFAR2, S100A4, CD3D, KIR2DS5, LSP1, DAB2, FPR1, KRT80, SFXN3, SLC18A2, FOXP3, TAGAP, TFEC, LAMP3, METTL21A, KLRC1, CCR5, FABP1, COL23A1, RUNX2, GREM2, ZCCHC2, TIGIT, CMA1, PDCD1, AHSA1, CLEC1A, GDE1, NUCB2, NCOA4, MFAP3L, ATP6V1A, DUSP14, CDK5R1, TMED2, CLEC10A, KIR2DL3, CFLAR, CD300E, CD40, TNFAIP2, GSTA4, GLUD1, CNR2, CTSG, TYRO3, PSMC4, SIGLEC9, ITGB1, CSF2, ICAM2, ENPP1, FUCA1, DAPK2, LAMP2, CCL4, GFPT2, TAL1, MAPK7, IARS1, HIVEP2, DLL4, CSF3R, CD47, FCGR2C, CCL23, SLA, ENG, SNURF, LIME1, PTGER2, CPM, CNPY4, MAN1B1, BIRC5, ADAM8, CD38, PDPN, FCAR, CREB5, LGALS1, ITGB4, LAIR2, OGT, TRIB2, CD151, C1QB, MICAL3, COL4A1, CD7, CHRM3, MMP15, GM2A, CD3E, BCL2L1, ITGB2, GUSB, ACP5, MYL6B, DDX17, VIM, IGF1, FCN1, TNFRSF17, CRTC3, AKT3, CXCR1, HVCN1, CRYBB1, C3AR1, FCRL4, AIM2, FCRL2, MS4A2, MICA, ANXA5, WIPF1, BCL6, RETREG1, DUSP2, S100A9, IL1RN, IKZF1, ILDR1, LRP1, CD59, GLIPR1, KIR3DL1, GLS2, GPR18, GIPR, HEY1, ADAM28, FADD, RAB38, GNLY, CSTB, CLEC4A, SIGLEC14, PTGES2, RGS16, DACH1, IL21R, MDH1, CLEC17A, CCL21, ARHGAP15, IL23A, RAET1E, PDGFRL, PHLDA1, FSTL1, XPO6, DYNLL1, HS2ST1, EMP1, FRAT2, FES, CD96, RAB1A, CREB1, CD70, ARHGAP10, FERMT3, KLHL21, TOGARAM2, CD207, C1orf54, TACSTD2, IGF2, ALCAM, CD69, PRC1, TRADD, ATP5F1B, ADAMTS12, SELP, ST3GAL6, CASP5, SIGLEC5, SELL, MMD, YBX2, CD72, CXCL1, TIMM13, GATA3, CD2, CD14, CD37, NFATC2IP, HLA-DOB, FASLG, GATA2, MS4A1, HUNK, TREM1, ITK, RUBCN, DDX55, KRT23, GNAI1, CDHR1, HDC, ICAM3, AKR7A3, NRP2, LONRF3, CAMTA1, CXCR4, TCL1A, CCL3L1, IL32, RETNLB, F12, GRB2, SAMSN1, BTN3A2, SERTAD2, DCAF12, ASGR1, SH3KBP1, CRTAM, CLTB, IL18BP, ENTPD5, CCNA1, RCSD1, CD302, CASQ1, C1orf162, DLEU7, CCL14, TLR8, KLF5, NOS2, FGF18, RAB27B, STAP1, UPK3A, ABCB1, SRA1, ARL1, STAT5A, ASGR2, KLRG1, TSLP, HDGFL2, SP100, SDCBP, NCAM1, CEBPA, SLAMF9, CSNK2A2, HTR2B, IFI16, CD101, CYP27B1, LCORL, TBX21, NCF1, CHST12, CD84, PSAP, CTSS, CCR9, ALDH9A1, CD6, IDH3A, ITGA2B, RHOA, SMCO4, APOL3, CLIC2, TRAF3IP2, BLK, FCRLA, IL4R, ISM2, CLCN5, SIRPA, CMKLR1, KLRF1, CD36, DBNL, EMP3, TEX264, ZEB2, DYRK2, FST, MBP, CDC5L, CCL5, CSF1, KIF11, ADAM12, C1GALT1C1, CCL13, CD300LF, EIF4A1, RAE1, CXCR6, RNASE2, SPP1, ARHGAP25, BIRC3, CTBS, AMPD2, B3GALNT1, INKA2, NAA16, AHCYL2, UBASH3A, ATP6V1B2, HLA-DPA1, CSF2RA, ABTB1, CHST15, FTL, FCGR1A, SELE, HK3, RDX, IRF1, CNPY3, ALOX15, IL17RE, B3GALT2, PIK3IP1, TNIP2, EXOC6, CD63, MPL, UBA52, HRH1, STEAP4, GEMIN6, KIR2DL2, VCAM1, P2RY10, TNFSF14, UBD, CCL1, C1QC, SCG2, CYRIA, LAMC1, OSBPL1A, IL34, CTSD, PHRF1, MICB, SIGLEC6, ENC1, RPL37A, NPL, RGS1, CRTC2, MYC, TREM2, DOC2B, ADRM1, CDK5, GPX1, ADGRE1, CD22, NOTCH3, CCDC88A, KIR2DS4, CDC25C, IL10RB, ITGA9, ACTG1, FUT4, CXCR2, GZMH, ELMOD3, NKG7, EGR3, S100A12, ZCRB1, GPR25, DAXX, HSPB6, RPS9, HSD11B1, BASP1, IFITM2, FABP5, F13A1, STAC, COL5A3, AQP9, LMNB1, CCR7, REPS1, C2CD4B, DLC1, MAGED1, C2CD4A, CD27, DRC2, CCR2, CD300LB, HDAC9, GZMK, AHCYL1, LIPA, ATM, PDIA4, DAPK1, FCRL6, P2RX5, ZAP70, MINPP1, RALB, LRRC32, PKM, AKNA, HLA-DQA2, CLEC5A, GMPR, SLC7A7, CDC7, HAL, PDCD1LG2, ADCY9, ACAP1, NEFL, HLA-DMB, GSS, SMAD4, PTRH2, HLA-DQA1, GPR183, NCR2, UPP1, MMP25, CDKN3, ACTN4, CD79B, DUSP6, HS3ST1, FBXO30, GPSM3, ANK1, TRAT1, ATIC, FCRL5, TXNIP, PGGHG, DGKH, PLA2G4A, SEC14L1, CYP27A1, PNOC, SIGLEC1, PTGS1, IFT80, HLA-E, SOX5, IVNS1ABP, LGMN, CLEC7A, CA2, LILRA5, IL17C, KNTC1, TREML4, DOCK9, CYTH1, ITGA4, LST1, LTK, CYBB, NR4A3, ACTR3, FRMD4A, CD8A, FKBP4, MLST8, FCER1G, CDA, ATP5MG, TREML1, PNPLA6, CD33, PTGIR, SIK1, FCRL3, RYR1, CARD8, PLEK, GPRC5C, STAB1, CCL20, ADA2, ATP5F1A, FN1, CD48, S100A8, HSPA4, CAVIN2, CD3G, MNDA, CASP3, SIGLEC7, CNR1, INPP5F, EXOSC9, EIF3M, MSRB1, OFD1, ESCO2, SIGLEC10, L1CAM, PARVG, ITGAL, MPZL1, PDE4B, KIR2DS1, STX4, HOXA1, MOCOS, FCGR3A, FCER1A, AQP3, TRAF1, CD83, AMT, IRAG2, MC5R, FGF7, BRIP1, NTRK1, CD86, SAV1, CSRP2, ETS1, NME8, CLIC3, HIGD1A, CCL3L3, ITIH2, GZMA, CD200, NCR1, METRNL, TOX4, CTSZ, IGFBP5, IL17RC, PDCD6, ALDH3A2, FCGR2A, CFHR3, ANKRD22, ITGAM, TIPIN, FGF2, SKAP1, XRCC6, ACADM, GPR65, CCL18, PLAU, SPCS3, HAPLN3, FCGR2B, CAPZA1, KDM4C, PKD2L2, C5AR2, GABARAP, RBMS3, P2RY14, SLC6A4, CREB3L4, PQBP1, FOSB, CCL26, CD160, MS4A6A, RNF128, ELMO2, SPIB, CLEC9A, FLT3LG, SETD7, CDH3, CFL1, CD180, SIRPG, DPP4, CD109, FCGR3B, THUMPD2, MARCKSL1, FCRL1, IGSF6, BCL11B, PROK2, ABAT, CLEC4C, CSE1L, WNT5B, VNN2, RNASE3, CPA3, CETN3, CD52, IL2RB, MMP12, CYLD, IL12A, CBX6, SLC15A3, GATM, SH2D6, IL17A, UQCRB, COL4A4, TNFRSF10C, LCK, DAB1, GZMM, GPT2, ABHD3, AHNAK, SLC35B3, KLHL7, PRDX1, ABCA1, KIR2DS2, DPYD, RPS7, LDB3, CCNB1, TPK1, THBD, HSPA6, CCNA2, GAB3, NOL11, AXL, ADAMTS3, CDH2, RNF125, IL17RA, CD19, ABCD1, DEPDC5, BST2, TMPRSS3, PSAT1, HELLS, PRSS23, SIT1, PILRA, APOBEC3A, KIRREL3, CD4, RNF141, TNFRSF11A, SORL1, TMBIM6, CENPF, DARS1, AICDA, ATP10D, FOSL1, VNN1, NRP1, FZR1, CD1D, COX7A2L, CD68, BTN2A2, FZD2, HNMT, LRRC42, STAT5B, CSF1R, GRIN1, DAZAP2, BZW2, DAPP1, RRP12, FYN, DNAJC12, EZH2, IL17F, F11R, GBP3, IL26, KRT86, RRAGD, CCT6B, CEACAM3, BST1, PORCN, CEACAM8, GPR137B, TNFRSF1A, NFKBIA, MAK, BACH2, RARA, CFP, SYNM, BTNL8, CR2, KIR2DL1, ERBB3, IL5RA

Column: DataSheet3.xlsx-Table_S3-Table_S3_The_forward_and_reverse_primers_for_qRT-PCR
Caption: Click here for additional data file
Genes (10): MCM7, HMGA1, GAPDH, FCN3, GADD45B, LAMC1, SLC6A8, IGFBP3, CKAP4, RPN2

Column: DataSheet3.xlsx-Table_S3-Unnamed_1
Caption: Click here for additional data file
Genes (12): CAPG, GAPDH, RPN2, FCN3, SLC6A8, IGFBP3, CKAP4, MCM7, GADD45B, LAMC1, HMGA1, SPP1
